Paper: PMC10940018 (part 1 of 8)
Gene lists read by software from the paper's tables and supplementary files (Rummagene). Names were converted to human gene symbols, whatever the organism studied; row order is not kept.

Column: mmc2.xlsx-Table_S1-Table_S1_The_1008_genes_with_normalized_GFIVRs_highly_correlated_between_individuals_of_AFR_ancestry_within_gnomAD_and_the_NIAGADS_dataset_following_K-median_analysis
Genes (1004): A1CF AACS AARS1 ABCA4 ABCA8 ABCB4 ABCC3 ABCC8 ABHD12 ABI3BP ABLIM1 ACACA ACE ACSL3 ACSM1 ACSS1 ACSS2 ACSS3 ACVR2B ADAM17 ADAM18 ADAM9 ADAMTS9 ADAMTSL2 ADCK5 ADD2 ADGB ADGRD1 ADGRG5 AFAP1L2 AFDN AFF4 AFP AGBL5 AGRN AHI1 AHNAK AK2 AK9 AKAP11 AKR1C2 ALDH1A3 ALDH3A2 ALG1 ALKBH8 ALOX5 ALOXE3 ALS2CL AMPH ANK1 ANKRD33B ANO6 ANO7 ANXA3 AOX1 APLP2 APOBEC3D APP APTX AQP7 AQR ARHGAP20 ARHGAP32 ARHGAP4 ARHGAP40 ARHGAP8 ARHGEF2 ARID1B ARID4B ARID5B ARSI ART3 ASAP3 ASB13 ASB5 ASCC1 ASH2L ASS1 ASTN2 ATAD3B ATG3 ATP11B ATP2A1 ATP2A3 ATP6V0A2 ATP6V0D2 ATP8A1 ATRN AXIN1 B3GALNT2 B4GALNT4 B9D1 BARX2 BBS1 BCKDHB BCL2L14 BCL6 BEND3 BEND7 BEST3 BFSP2 BICD1 BID BIN1 BLK BLM BLNK BMP5 BOC BPTF BRD7 BRF1 BTBD1 BTNL9 BUD13 C16orf46 C18orf54 C2CD2 C9orf85 CA5A CABIN1 CACNA1G CADPS CADPS2 CALD1 CAMK4 CAMTA2 CAPN10 CAPN14 CAPN15 CAPN3 CAPN5 CARD11 CARD8 CARS1 CASP4 CASS4 CATSPER3 CATSPERB CATSPERE CBLB CC2D1A CCBE1 CCDC150 CCDC158 CCDC180 CCDC61 CCDC62 CCNI CCNT1 CCZ1 CD2AP CD36 CD4 CD55 CD72 CD99 CDADC1 CDH1 CDH18 CDH6 CDK11B CDK14 CDK18 CDK5RAP1 CELA3B CELSR3 CEP290 CEP41 CEP43 CEP97 CEPT1 CERCAM CERK CFAP100 CFAP45 CFAP65 CFLAR CHODL CHRDL2 CHRNB4 CHST10 CHST15 CIMIP6 CIZ1 CLCN5 CLDN11 CLIC6 CLOCK CLSTN1 CLUL1 CNOT10 CNTFR CNTN1 CNTN6 CNTNAP1 COG2 COL13A1 COL20A1 COL25A1 COL4A5 COLEC11 COLQ COPA COQ5 COQ8A CORO2B CPEB3 CPEB4 CPM CPNE2 CPNE7 CPNE8 CRAMP1 CREG2 CRHR1 CRHR2 CRYBG2 CSF2RA CSF2RB CSPG4 CTNNA2 CTNNBL1 CTNND1 CTR9 CTSO CTTN CTTNBP2NL CUL9 CYB5R3 CYP19A1 CYP27C1 CYP2E1 CYP4F22 CYTH4 DAAM1 DAGLA DARS1 DBF4B DBT DCDC1 DDAH1 DDR2 DDX10 DDX21 DDX31 DDX50 DEF8 DENND1A DENND3 DENND4A DENND6A DEPDC5 DGKE DHCR24 DIP2B DLG2 DMTN DNA2 DNAI2 DNAJB6 DNAJC17 DNPEP DOCK11 DOCK2 DOCK7 DOCK8 DOK6 DOK7 DPT DPY19L3 DPYSL4 DSC2 DSG4 DTNBP1 DUSP22 DYNC1I1 DYRK1A DYRK4 DYSF DZIP3 EBF1 EBF2 ECT2 EEFSEC EIF2D EIF3A EIF4G3 ELF2 ELFN2 ELOVL2 ELP4 EMC1 EMILIN2 EML6 ENO4 ENOX1 ENTPD1 ENTPD5 EOGT EPAS1 EPDR1 EPHA4 EPHB1 EPHB2 EPS8L2 EPSTI1 ERCC1 ERCC4 ERG ERICH1 ERICH6 ERN1 EVA1C EXOC2 EXOC4 EXOC6B EXT2 EYA1 EYA2 F10 FA2H FAM13B FAM13C FAM227A FAM227B FAM234B FAR2 FBF1 FBXL18 FBXO10 FCRL2 FEZ2 FGFR2 FHIP1B FHIT FHL2 FMNL2 FOXK2 FOXN3 FOXP1 FOXP2 FRK FRMD1 FRMD6 FRRS1 FTO FUBP1 FUBP3 FYB2 GABRA2 GABRA5 GAD1 GADL1 GALNS GALNT11 GALNT13 GALNT17 GALNT3 GALNT6 GAS7 GATAD2A GCLC GLI2 GLMN GNA12 GNAS GNB5 GNL2 GNPTAB GNS GOLGA1 GOLGA3 GPBP1 GPBP1L1 GPR107 GPR180 GRAMD1B GRAMD1C GRAMD4 GRB10 GRIA1 GRIA2 GRIK4 GRK1 GRM5 GSE1 GSN GSR GTPBP4 GUCY1A1 GUCY1A2 HADHA HAO2 HAPLN1 HBS1L HCAR1 HCFC2 HDAC9 HDHD2 HEATR3 HEATR4 HEATR5B HECW2 HERC2 HGSNAT HHIP HIP1 HIPK3 HK2 HK3 HLCS HLTF HMGCLL1 HOMER2 HOXA3 HOXD3 HPS1 HPS3 HR HSD17B2 HSF2BP HTR4 ICA1 ICA1L ICE2 IFNLR1 IGSF21 IGSF9B IKZF1 IKZF2 IL12RB2 IL17RA IL36B IMPA2 INO80 INPP4B INPP5K INTS13 ITFG1 ITGA10 ITGA5 ITGAL ITGB1 ITIH4 ITPK1 ITPR2 IVD JADE2 JARID2 KARS1 KAT7 KATNB1 KCNAB1 KCTD10 KDM2B KHDRBS3 KIF13A KIF1C KIF2A KIF4A KIFC3 KIRREL1 KL KLHL2 KLHL6 KTN1 KYAT1 LAMB4 LAMP1 LAPTM4B LARS2 LATS1 LDAH LDB2 LDB3 LDHC LDLR LGR4 LGR5 LHX8 LIG1 LIG3 LMF1 LNP1 LONRF3 LPIN2 LRCH3 LRIG2 LRPPRC LRRC20 LRRC7 LRRC9 LRRFIP2 LRRN1 LY9 LYST MADD MAGI1 MAGI2 MAP3K13 MARCHF1 MARCO MARK1 MASP1 MATCAP2 MCOLN2 MDC1 MDFIC MDM4 MED13 MED13L MELK MELTF MET MFF MGAT5B MIA3 MICAL2 MICU1 MICU2 MIDEAS MIER2 MIER3 MINAR1 MMP16 MMP2 MMP24 MMP26 MNS1 MOB3A MORF4L1 MPDZ MPHOSPH9 MRE11 MRPL19 MRPS9 MSANTD1 MSRA MTBP MTHFD2L MTMR10 MTR MTREX MTRF1 MTSS1 MUC3A MX2 MYBL2 MYCBP2 MYO1B MYO1D MYOF MYZAP NAA16 NAA60 NAALAD2 NACC2 NAE1 NAP1L4 NAPG NBR1 NCOA6 NDNF NDRG1 NDRG2 NDUFAF6 NDUFAF7 NECAB1 NEDD9 NEK5 NFIB NFIC NFKB1 NGDN NHSL1 NHSL2 NKD2 NLN NLRC3 NLRP12 NLRP7 NMD3 NME7 NME9 NMT2 NOD1 NOS1 NOS1AP NPC1L1 NPFFR1 NPLOC4 NR1I2 NR5A2 NRK NRXN2 NSUN6 NTRK2 NUP107 NUP93 NVL ODF2 OR2L13 ORC3 ORC5 OSBPL2 OSBPL8 OVOL2 OXR1 P3H2 PACRG PACSIN2 PAK6 PALB2 PALMD PANK1 PAPLN PARD3 PARPBP PARVG PAX5 PCDH12 PCNX1 PCSK6 PCTP PDE6A PDE7B PDE8B PDGFRA PDGFRB PDGFRL PDIA5 PDLIM3 PDS5A PEX1 PEX14 PEX5L PFKL PGM5 PHF2 PHLDB1 PHLDB2 PHLPP1 PHYKPL PIAS4 PIGU PIK3C2B PIP5K1A PITPNM2 PIWIL2 PKD2L1 PKNOX1 PKP1 PLCB1 PLCD4 PLCH1 PLCL2 PLEKHA1 PLEKHH2 PLEKHM3 PLEKHS1 PLS1 PLSCR5 PLXDC2 PLXNC1 PMPCB PNKD POFUT2 POGZ POMK PON3 POPDC1 POT1 POU2AF1 PPA1 PPEF2 PPFIA2 PPIL2 PPP1R12B PPP1R12C PPP1R21 PPP2R3B PPP6R3 PRDM7 PREPL PREX2 PRKAR1B PRKCG PRKCZ PRKD3 PRMT9 PROSER1 PSTPIP1 PTCD3 PTCHD4 PTER PTGER3 PTGES3L-AARSD1 PTPN14 PTPN4 PTPRA PTPRC PTPRM PUM1 PWP2 PXDN PYHIN1 QRSL1 RAB11FIP3 RAB11FIP4 RAB11FIP5 RAB18 RABEP2 RABGAP1L RAD54B RALGDS RANBP17 RANBP9 RANGAP1 RAP1GAP RAPGEF3 RAPGEF5 RASA3 RASSF2 RASSF5 RB1 RBAK RBBP8 RBM28 RBMS3 RCC2 RCL1 RCN1 RECQL RELL1 RERG RETREG1 RFC1 RFT1 RFX4 RFX6 RGS12 RGS22 RGS7 RHOBTB2 RHPN1 RHPN2 RILPL1 RIMBP2 RIMS1 RIMS3 RMND1 RNF144B ROBO1 RPF2 RPH3A RPN1 RRM1 RSAD2 RSPRY1 RTN1 RUBCNL RUFY1 RUFY2 SACS SAE1 SARDH SARS2 SATB1 SCARA5 SCLY SCN1A SCN5A SCNN1B SCPEP1 SDHB SEC24A SEC24D SEL1L3 SEMA3E SEMA5A SEMA7A SENP1 SERAC1 SERINC2 SETD1B SETD2 SFMBT1 SGSM1 SH3D19 SH3PXD2B SH3YL1 SHC2 SHOC2 SIL1 SIRPG SLC11A2 SLC12A9 SLC17A6 SLC19A3 SLC1A1 SLC22A15 SLC22A23 SLC22A3 SLC22A5 SLC22A6 SLC23A3 SLC25A20 SLC25A21 SLC25A31 SLC26A11 SLC26A3 SLC29A4 SLC2A7 SLC35F1 SLC35F4 SLC36A1 SLC36A2 SLC38A8 SLC41A2 SLC4A2 SLC4A5 SLC5A12 SLC5A4 SLC6A11 SLC7A1 SLC7A14 SLC7A8 SMAP2 SMOC1 SMOC2 SMPD4 SMYD1 SNAP29 SNAP91 SNTG1 SNX16 SNX25 SORCS1 SOS2 SPAG9 SPART SPATS2L SPDYA SPEG SPOCK3 SPRED1 SPTA1 SPTLC2 SRCIN1 SRRT ST3GAL1 ST3GAL4 ST8SIA2 STAB2 STAC STAT4 STAU1 STIM1 STK10 STRA6 STX3 SUCO SULF1 SUPT20H SUPV3L1 SVOP SYBU SYK TAF1A TANK TARS1 TAS1R1 TASP1 TBC1D16 TBC1D19 TBC1D7 TBC1D9B TBX5 TCAIM TCERG1 TCF25 TCP11 TCP11L1 TDRD9 TECPR1 TECRL TENM2 TENM3 TEX2 TFB1M THBS2 THSD1 TLL1 TLL2 TLN2 TM4SF4 TMC2 TMCO1 TMCO5A TMEM132E TMEM45A TMTC1 TMTC3 TMTC4 TNFRSF10C TNFRSF13B TNIP1 TNKS2 TNS3 TNXB TOP1MT TOP2B TOP3A TPH2 TPPP TRAK1 TRAM1 TRAPPC10 TRAPPC9 TRIM23 TRIM4 TRIP4 TRPM8 TSPAN16 TSPAN2 TTC17 TTC19 TTYH3 TUBB8 TUBGCP2 TUFT1 TULP3 TUT4 TVP23C TYRP1 UACA UBA6 UBE2Q2 UBQLN1 UBR1 UBR2 UCKL1 UEVLD UFSP2 UGT1A10 UNC5A UNC80 UROC1 USH1C USP4 USP48 VARS2 VAT1L VIL1 VLDLR VPS13A VPS35 VPS50 VRK1 VRK3 VSTM2A VWA3A WARS1 WDR19 WDR45B WDR59 WDTC1 WIF1 WNT7A WTIP XDH XPNPEP1 XYLB YME1L1 ZBTB35 ZC3H4 ZC3H7B ZCCHC2 ZCWPW1 ZDBF2 ZDHHC7 ZEB1 ZMYM2 ZMYND8 ZNF106 ZNF148 ZNF227 ZNF326 ZNF362 ZNF366 ZNF398 ZNF425 ZNF500 ZNF525 ZNF566 ZNF630 ZNF658 ZNF677 ZNF678 ZNF729 ZNF76 ZNG1B ZZEF1

Column: mmc2.xlsx-Table_S2-Table_S2_The_660_genes_with_GFIVR_fold_enrichment_2_comparing_AFR_and_EUR_ancestry_within_gnomAD_subset_of_1008_genes_following_K-median_analysis
Genes (659): A1CF AACS AARS1 ABCA8 ABCB4 ABCC3 ABHD12 ABI3BP ABLIM1 ACACA ACSL3 ACSS2 ACSS3 ACVR2B ADAM17 ADAM9 ADAMTS9 ADAMTSL2 ADD2 ADGB ADGRG5 AFAP1L2 AFF4 AFP AGRN AHNAK AKAP11 AKR1C2 ALDH1A3 ALDH3A2 ALOX5 ALOXE3 ANK1 ANO6 ANXA3 APOBEC3D APP APTX AQR ARHGAP20 ARHGAP32 ARHGAP4 ARHGAP8 ARHGEF2 ARID4B ARID5B ASAP3 ASB13 ASCC1 ASH2L ASS1 ATG3 ATP11B ATP2A1 ATP2A3 ATP6V0D2 ATP8A1 B3GALNT2 B9D1 BARX2 BBS1 BCKDHB BCL2L14 BCL6 BEND3 BEND7 BICD1 BID BIN1 BLK BLNK BMP5 BOC BPTF BRD7 BRF1 BTBD1 BUD13 C2CD2 CA5A CABIN1 CACNA1G CADPS CADPS2 CALD1 CAMK4 CAPN3 CARD11 CARD8 CASP4 CASS4 CBLB CCBE1 CCDC158 CCNI CCNT1 CD2AP CD36 CD4 CD55 CD72 CD99 CDH1 CDH18 CDH6 CDK14 CDK18 CDK5RAP1 CEP290 CEP43 CEP97 CERCAM CFAP45 CFLAR CHODL CHRDL2 CHST10 CHST15 CLCN5 CLIC6 CLOCK CNOT10 CNTFR CNTN1 CNTNAP1 COG2 COL20A1 COL25A1 COLEC11 COLQ COPA COQ5 COQ8A CORO2B CPEB4 CPM CPNE2 CPNE8 CRHR1 CRHR2 CSF2RA CSF2RB CTNNA2 CTNNBL1 CTNND1 CTR9 CTSO CTTN CTTNBP2NL CYB5R3 CYP19A1 CYP27C1 CYP2E1 CYP4F22 CYTH4 DAAM1 DARS1 DBF4B DBT DDAH1 DDX10 DDX31 DDX50 DEF8 DENND3 DENND4A DGKE DHCR24 DNA2 DNAJB6 DNAJC17 DOCK2 DOCK7 DOCK8 DOK6 DPT DPYSL4 DSC2 DTNBP1 DUSP22 DYNC1I1 DYRK1A DYRK4 DZIP3 EBF1 EBF2 ECT2 EEFSEC EIF2D EIF3A ELF2 ELFN2 ELOVL2 ELP4 EMILIN2 ENOX1 EPAS1 EPDR1 EPHA4 EPS8L2 EPSTI1 ERCC1 ERCC4 ERG ERICH1 ERN1 EXOC2 EXOC6B EXT2 EYA1 EYA2 F10 FAM13C FAM234B FAR2 FBXO10 FEZ2 FGFR2 FHIT FHL2 FMNL2 FOXN3 FOXP2 FRK FRMD6 FTO FUBP1 FUBP3 GABRA2 GABRA5 GAD1 GALNT13 GALNT6 GATAD2A GCLC GLI2 GLMN GNA12 GNAS GNB5 GNL2 GNPTAB GNS GOLGA1 GPBP1L1 GPR180 GRAMD1C GRAMD4 GRB10 GRIA2 GRIK4 GRK1 GRM5 GSN GSR GTPBP4 GUCY1A1 GUCY1A2 HADHA HAO2 HAPLN1 HBS1L HCFC2 HDAC9 HDHD2 HEATR3 HEATR5B HECW2 HHIP HIP1 HIPK3 HK2 HLCS HLTF HOMER2 HOXA3 HOXD3 HSD17B2 HSF2BP HTR4 ICA1 ICE2 IGSF21 IKZF1 IKZF2 IL12RB2 IMPA2 INPP4B INPP5K INTS13 ITFG1 ITGA5 ITPK1 ITPR2 IVD KARS1 KAT7 KATNB1 KCNAB1 KCTD10 KDM2B KHDRBS3 KIF13A KIF1C KIF2A KIF4A KIFC3 KIRREL1 KLHL2 KLHL6 KTN1 KYAT1 LAMB4 LAMP1 LAPTM4B LARS2 LATS1 LDB3 LDHC LDLR LGR4 LIG1 LIG3 LONRF3 LRIG2 LRPPRC LRRC20 LRRC7 LRRFIP2 LYST MAGI1 MAP3K13 MARK1 MASP1 MDFIC MDM4 MED13 MED13L MELK MELTF MET MFF MGAT5B MICU1 MIER2 MIER3 MMP2 MNS1 MOB3A MPDZ MPHOSPH9 MRE11 MSRA MTBP MTMR10 MTRF1 MTSS1 MX2 MYBL2 MYO1B MYO1D NAA16 NACC2 NAE1 NAP1L4 NAPG NBR1 NCOA6 NDRG1 NDRG2 NECAB1 NEDD9 NFIB NFIC NFKB1 NGDN NKD2 NLN NMD3 NME7 NME9 NMT2 NOS1AP NPC1L1 NPLOC4 NR1I2 NR5A2 NSUN6 NUP107 NUP93 ODF2 ORC5 OSBPL2 OSBPL8 OXR1 P3H2 PACSIN2 PAK6 PALMD PANK1 PARD3 PARPBP PARVG PAX5 PCSK6 PDE7B PDE8B PDGFRA PDGFRB PDIA5 PDLIM3 PDS5A PEX14 PHF2 PHLDB1 PHLDB2 PIAS4 PIGU PIP5K1A PITPNM2 PIWIL2 PKNOX1 PLCB1 PLCD4 PLCH1 PLCL2 PLEKHA1 PLEKHH2 PLEKHM3 PLS1 PLXDC2 PMPCB PNKD POFUT2 POGZ POU2AF1 PPFIA2 PPIL2 PPP1R12B PPP1R12C PPP1R21 PPP6R3 PRDM7 PREPL PREX2 PRKAR1B PRKCG PRKCZ PRMT9 PSTPIP1 PTCD3 PTER PTPN14 PTPN4 PTPRA PTPRM PUM1 PWP2 PXDN RAB11FIP3 RAB11FIP4 RAB11FIP5 RAB18 RABEP2 RABGAP1L RALGDS RANBP17 RANBP9 RANGAP1 RAPGEF5 RASA3 RASSF2 RASSF5 RB1 RBAK RBBP8 RBM28 RCC2 RCL1 RCN1 RECQL RETREG1 RFC1 RFT1 RFX6 RGS12 RHOBTB2 RHPN1 RILPL1 RIMBP2 RIMS1 RIMS3 RMND1 RNF144B ROBO1 RPF2 RPH3A RPN1 RRM1 RSAD2 RSPRY1 RTN1 RUBCNL RUFY1 RUFY2 SAE1 SARS2 SCARA5 SCNN1B SCPEP1 SDHB SEC24A SEC24D SEL1L3 SEMA7A SERAC1 SETD1B SETD2 SFMBT1 SH3D19 SH3PXD2B SH3YL1 SHC2 SHOC2 SIL1 SIRPG SLC11A2 SLC19A3 SLC1A1 SLC22A23 SLC22A5 SLC22A6 SLC23A3 SLC25A20 SLC25A31 SLC26A11 SLC36A1 SLC41A2 SLC4A2 SLC7A1 SLC7A14 SLC7A8 SMAP2 SMOC1 SMOC2 SMPD4 SNAP29 SNAP91 SNTG1 SNX16 SNX25 SOS2 SPAG9 SPART SPATS2L SPDYA SPOCK3 SPRED1 SPTLC2 SRCIN1 SRRT ST3GAL1 ST3GAL4 STAC STAT4 STAU1 STIM1 STK10 STRA6 STX3 SULF1 SUPV3L1 SYK TAF1A TANK TARS1 TBC1D19 TBC1D7 TBX5 TCERG1 TCF25 TDRD9 TEX2 TFB1M THBS2 TLL1 TM4SF4 TMCO1 TMEM45A TMTC3 TNFRSF10C TNFRSF13B TNIP1 TNKS2 TOP2B TOP3A TPH2 TPPP TRAK1 TRAM1 TRAPPC10 TRAPPC9 TRIM23 TRIP4 TRPM8 TSPAN2 TTC17 TTC19 TTYH3 TUBB8 TUBGCP2 TUFT1 TULP3 TUT4 TYRP1 UACA UBE2Q2 UBR2 UCKL1 UEVLD UGT1A10 UNC5A UNC80 UROC1 USP4 VAT1L VIL1 VLDLR VPS13A VPS35 VRK1 VRK3 WARS1 WDR19 WDR59 WDTC1 WIF1 WNT7A WTIP XDH XPNPEP1 YME1L1 ZBTB35 ZC3H4 ZC3H7B ZCCHC2 ZDHHC7 ZEB1 ZMYM2 ZMYND8 ZNF227 ZNF326 ZNF362 ZNF398 ZNF425 ZNF566 ZNF677 ZNF76 ZNG1B

Column: mmc2.xlsx-Table_S5-Unnamed_3
Genes (712): AASDHPPT ABLIM1 ACBD3 ACOXL ACTR1B ADAM33 ADAMTS1 ADAMTS14 ADAT3 ADCY2 ADGRD1 ADPRHL1 ADRA1A AGTRAP AIDA AIRIM AK4 AKAP19 AKR1B1 AKR1C1 AKR1C2 AKR1C3 AKTIP ALDH4A1 AMDHD1 AMOT ANAPC16 ANKRD33B ANP32B AP5B1 API5 APLNR APOH APOL6 ARC ARFGEF2 ARFIP1 ARHGAP1 ARHGAP10 ARHGAP11A-SCG5 ARHGAP29 ARHGEF10 ARL8B ARPP21 ASNS ASNSD1 ASPHD1 ATCAY ATF3 ATG14 ATL1 ATP5MGL ATP6V1E1 ATXN7L3B AUTS2 AVP B3GAT2 B3GNT5 BBOF1 BCL6 BCL7A BDH2 BEGAIN BIK BLCAP BLOC1S5 BMPR1B BNIP3 BRD3OS BST2 BTBD10 BTBD6 BTBD8 BTN2A1 BTN3A2 BTN3A3 C17orf67 C1QA C1QC C3orf80 C6 C8orf88 C9orf72 CA11 CABP1 CACNB3 CALB2 CALCB CALHM6 CALM3 CAMK2B CAMK2N2 CAMKK1 CAMTA1 CAPSL CASP3 CAVIN1 CBX7 CBY1 CCDC175 CCDC90B CCK CCL5 CCN2 CCND2 CCNY CD14 CD180 CD2BP2 CD47 CD82 CDC27 CDHR3 CDKN1A CEMIP CETN3 CFAP20 CFAP221 CFAP276 CFHR1 CGAS CGNL1 CHI3L2 CHMP2B CHMP4C CHRDL1 CHST5 CIMAP1B CIMIP2C CISD1 CLDN22 CLEC2B CLP1 CMPK2 CMTM3 COA5 COCH COL3A1 COL6A3 CORIN COX10 COX7A1 CPEB3 CPEB4 CPLX2 CPT1A CSNK1D CSNK1G3 CSRP2 CST9 CTAG2 CTSH CTXND1 CXCL1 CXCL10 CXCL14 CXCL9 CYP1B1 DCAF10 DCAF13 DDX3X DDX60 DDX60L DEFA3 DENND10 DESI2 DGKZ DHX40 DHX58 DIPK1A DIRAS2 DIRAS3 DISP2 DLGAP1 DNAAF1 DNAJB1 DNAJB9 DNAJC1 DNM1 DTX4 DUSP3 DYNC2LI1 DYNLRB2 ECM2 ECPAS EDN1 EFHD2 EGLN1 EI24 EIF1AY ENC1 ENTPD3 EPB41L1 ERICH4 ERMARD ESRP2 ETS1 ETV7 EXOC8 F7 FADS3 FAM171A1 FAM217A FAM234B FAM32A FARP1 FBXO15 FBXO33 FBXO34 FCGR1A FCMR FDFT1 FGF4 FILIP1 FMN2 FOSB FOXRED1 FPR1 FRMD6 FRYL FUNDC1 GADD45B GALNT11 GALNT15 GALNT2 GANAB GAP43 GAS1 GASK1B GBP1 GBP3 GCNT2 GEM GFM1 GJB2 GJB6 GJD3 GLYAT GMNN GNA13 GNS GPR68 GPX3 GREB1 GRM7 GRPEL2 GSDME GSTCD GSTM5 GSTT1 HAMP HBG2 HDAC9 HEBP1 HERC6 HEXIM2 HILPDA HIPK3 HLA-G HMGB2 HNMT HNRNPDL HNRNPH1 HNRNPH3 HOPX HPCAL1 HPCAL4 HSD17B14 HSD3B1 HSPB8 HSPBAP1 HSPE1-MOB4 HTD2 HTR2A HTR2C ICMT ID3 ID4 IER3IP1 IFI27 IFI30 IFI35 IFI44L IFIH1 IFIT1 IFIT2 IFIT3 IFNAR2 IGDCC4 IGFBP6 IGSF21 IL1R1 IL1R2 IMPA1 INA INSIG2 INSYN2A IQSEC1 IRAG1 IRF1 IRF7 IRF9 ISG15 ISL1 ISY1-RAB43 ITGA6 ITGAV ITGB5 JAKMIP1 JCHAIN JPH4 JUN KANK1 KANSL2 KBTBD11 KCNAB2 KCNC1 KCNK1 KCTD16 KIAA1217 KIAA2013 KIF3A KIR2DS4 KL KLF15 KLF16 KLHDC3 KLHL21 KLHL8 KMT2E KNL1 KPNA5 LAP3 LEPR LGALSL LIFR LIN52 LMF1 LMO2 LOC100996750 LRFN2 LRFN3 LRRC3B LTF LYPLA1 LYRM7 MACROH2A1 MAF MAIP1 MAMDC2 MAOB MAP1LC3A MAP3K20 MAP3K5 MAP6 MARVELD2 MARVELD3 MCEMP1 MCM6 MCM8 MCTP1 MED13 MED4 MEGF10 MEIS2 MEPE METTL22 MFAP5 MICOS10-NBL1 MIF4GD MNDA MOAP1 MPRIP MRC1 MRO MRPL52 MRPS31 MSI2 MSX1 MTFP1 MTIF3 MTNR1A MUC12 MX1 MX2 MYBPC1 MYBPHL MYEF2 MYL9 MYMX MYOT NACC2 NAIF1 NAPB NBPF20 NCOA5 NCOA7 NEBL NEFM NELL2 NEMP2 NEUROG3 NFE2L1 NFIB NFIC NFIL3 NFKBIA NIPAL1 NKX3-1 NMBR NMI NOP56 NPAS4 NPFFR2 NPHP1 NPTX1 NR4A2 NREP NRXN2 NSF NTS NUDT11 NUDT22 NUDT9 OAS1 OBP2B OFD1 OGFRL1 OGN OR2H1 OSBPL1A OTUB1 OXT PABPC3 PAFAH1B1 PAIP1 PAK1 PALLD PALM PANK3 PARP14 PARP9 PARPBP PCGF5 PCP4 PCSK2 PDCD4 PDE7B PDHB PDLIM2 PDP1 PDXP PDYN PENK PFDN2 PHOSPHO2 PITX2 PLAAT4 PLEK PLEKHA2 PLSCR1 PLSCR4 PM20D2 POSTN PPARA PPAT PPCDC PPP1R16B PPP2R2D PPP3CA PRB4 PRR14L PRR7 PRTFDC1 PSD3 PSMA7 PSMB10 PSMB8 PSMB9 PSME1 PSME2 PTGS2 PTH1R PTPN2 PTPRU RAB28 RAB30 RAB3GAP2 RAB5A RALA RAP1GDS1 RASAL1 RASIP1 RBL2 RC3H1 RDX RFX4 RGS1 RGS10 RGS20 RIPOR1 RMP64 RNASE4 RNF13 RNF19A RNF208 RNF6 ROCK1 RPP14 RPS27L RPS6KA5 RSAD2 RSPH1 RSRC2 RTP4 RUNDC3A S100A12 S100A8 SAMD9 SAMD9L SAP30 SAR1A SAXO6 SCARA5 SCG2 SCG5 SCN2A SCN4B SCRG1 SDC4 SDF2 SEC11A SECISBP2 SECTM1 SEL1L2 SERPINB1 SERPING1 SESTD1 SFN SH3YL1 SHFL SHISAL1 SIPA1L2 SKIC2 SKIC8 SLBP SLC14A1 SLC16A1 SLC16A9 SLC17A7 SLC18B1 SLC24A5 SLC26A2 SLC35F6 SLC37A3 SLC38A1 SLC45A4 SLC47A1 SLC4A5 SLC52A2 SLC7A2 SLC7A5 SLC7A6 SLC7A6OS SLPI SMAD2 SMARCA1 SNAP91 SNRPE SNRPG SNX1 SNX18 SOCS3 SORBS1 SORL1 SOS1 SPACA3 SPART SPHK2 SPMIP6 SPX SREBF1 SREBF2 SRRM4 SSPN SST SSU72 ST6GALNAC6 STAG2 STAT1 STAT2 STMN3 STMN4 STRIP1 STRIT1 STUM SV2A SV2C SYBU SYN1 SYNGR3 SYNM TAAR8 TAC1 TAGLN2 TAOK3 TAP1 TAP2 TBC1D8 TCTN2 TECPR1 TEF TEKT4 TFB1M TFF2 THEM4 THOC1 TLCD5 TLR3 TLR4 TM2D2 TM4SF1 TMED5 TMEM143 TMEM163 TMEM178A TMEM183A TMEM203 TMEM25 TMEM47 TMEM74 TMIGD2 TMLHE TMSB15A TMTC3 TNFRSF14 TNS4 TOP2B TOPBP1 TPI1 TPPP2 TPRKB TRIL TRIM22 TRIM38 TRMT9B TRNT1 TRPC5OS TSEN15 TSN TSPAN14 TTC14 TTF1 TTR TUBGCP2 TULP4 TVP23C-CDRT4 TWSG1 TXNDC17 TXNDC2 TXNRD1 U2AF1L4 UBD UBE2L6 UBE2W UBOX5 USP20 VANGL2 VAT1 VCAM1 VCAN VNN2 VSIG4 VSNL1 WAPL WARS1 WDPCP WDR11 WDR37 WDR4 WDR47 WNK2 WWTR1 XPOT YLPM1 YOD1 YPEL4 ZBTB33 ZBTB4 ZC2HC1C ZC3H12C ZC3H7A ZFAT ZFP36L1 ZFP42 ZHX1 ZHX2 ZKSCAN1 ZKSCAN7 ZNF155 ZNF267 ZNF281 ZNF33B ZNF350 ZNF362 ZNF366 ZNF423 ZNF502 ZNF521 ZNF564 ZNF644 ZNF765
